Paper: PMC8448002
Gene lists read by software from the paper's tables and supplementary files (Rummagene). Names were converted to human gene symbols, whatever the organism studied; row order is not kept.

Column: medi-100-e27183.nxml--Genes
Caption: The PPI network was screened, comprising 13**2**  Results of connectivity degree of top 10 DEGs in the PPI networkMMP2ITGAMCOL1A1LOXC3AR1POSTNFBN1IGFBP3CDKN2ACOL5A1
Genes (10): LOX FBN1 ITGAM C3AR1 POSTN COL1A1 COL5A1 MMP2 CDKN2A IGFBP3
